Paper: PMC10373795
Source: Rummagene, which extracts columns of genes from supplementary tables. Genes are given as human symbols even where the study used another organism, and not in the table's order.

Column: v1.xml-Table_4-Downregulated_in_human_F-Apheresis_pDC
Genes (5): ACTG1 APP CD36 IRF7 MAPK6
